Source: Rummagene, which extracts columns of genes from supplementary tables. Genes are given as human symbols even where the study used another organism, and not in the table's order.

Genes (25): ADRB3 TP53 GSDME IGF2BP3 DDHD2 LRP1B STAR PLPP5 PPFIA1 LSM1 AOAH BAG4 EIF4EBP1 CDKN2A LETM2 GPNMB ASH2L BRF2 PLPBP HYCC1 YAE1 FGF19 DDX56 FAM221A SHANK2
Column: WO-29-55851-s001.pdf-0-Gene

Paper: PMC12051876
